Paper: PMC10987549 (part 1 of 13)
Gene lists read by software from the paper's tables and supplementary files (Rummagene). Names were converted to human gene symbols, whatever the organism studied; row order is not kept.

Column: 41467_2024_46540_MOESM6_ESM.xlsx-Sheet1-gene
Genes (262): KRT19 MCTP1 CLDN1 KRT14 MMRN1 CALD1 DEFB1 RERGL LGALS7B MPZ RCAN1 FCGBP PTPRCAP HLA-DPB1 GZMA CCL14 CTLA4 GPC3 RGS5 SPARC CD52 CCL19 MUSTN1 TSC22D1 GNG11 LGALS7 MYL9 ACTA2 C1QB SORBS2 CCL17 DCT PTTG1 RAMP2 GZMK TFF3 MMP2 LUM CXCL13 CXCL1 CTSW CD69 MYH11 PCSK2 TM4SF1 CRTAM KRT1 FSCN1 ICAM2 TUBB TNN SPRR1B MATN2 PRF1 PTGDS H4C3 DMKN COL1A1 CD27 RNASE1 RRM2 SPRY1 APCDD1 MMP12 GJB6 FCER1A CFD MXRA5 ID1 IL22 CD1A MGST1 CXCL12 A2M FCER1G GFRA3 PODXL SELE SCGB1D2 KRT10 CAVIN2 TPSB2 CCL21 CCR7 TYRP1 C1S MUCL1 QPCT CPVL KRT16 PLP1 CTSG TYROBP KRT5 PTPRC TNFRSF4 UBE2C CALML3 KRT2 ENG COL1A2 ASS1 CLEC3B CCL22 IL32 SERPINB5 LYVE1 LTB CCL18 COL6A3 PIP RAMP3 XCL2 S100A8 POSTN TAGLN VCAN CSF2 FBLN1 PLVAP NRXN1 H2AZ1 FABP4 KIT CST7 AQP1 MARCKSL1 CXCR4 CHI3L1 COL6A2 XCL1 JCHAIN APOD HLA-DRA PERP AZGP1 PMEL ASPN RGS16 CD3E KRT7 DCD VWF TNFRSF9 CORO1A FN1 TPM2 IGF2 IL7R CENPF SAMSN1 CCL1 COCH IRF8 IGFBP3 HPGDS PECAM1 NKG7 GPM6B MZB1 HLA-DQB1 S100A2 CCDC80 AREG S100A7 MKI67 CLDN5 LGMN BIRC3 CCN5 C1QC CD8B IL1B HPGD ECSCR APOE S100B CCL2 MLANA COMP HLA-DQB2 SCN7A TPSAB1 TNFRSF18 ACKR1 KRT6C COL6A1 MFAP5 HLA-DRB1 SAA1 CMA1 C1QA CCL4 F13A1 ALOX5AP COXFA4L3 GNLY CCL26 FOXP3 IL13 COL17A1 LAMP3 CD207 KRT6A UBD FABP5 CD8A CPA3 TNC CRABP1 PI16 TYR COL3A1 HLA-DPA1 CD83 SPARCL1 RAC2 LCP1 SPINK2 LYZ SCGB2A2 HLA-DQA1 HLA-DRB5 PPFIBP1 KRTDAP STMN1 MGP KRT18 RBP7 CD1E LGALS1 NHERF2 CRYAB TUBA1B TPM1 CDH19 HMGB2 PLA2G2A GZMB IGFBP5 FIBIN FTL MITF MFAP4 APOC1 CFH CCL13 CD3D TFPI FOLR2 CXCL14 IL2RA CCL5 LTF GSN CD74 DST KRT17 TNFRSF6B KRT15 DCN C3

Column: 41467_2024_46540_MOESM7_ESM.xlsx-T1-gene
Genes (371): IL13 PKM B3GNT2 AKIRIN1 FTH1 PDE4B IFRD1 ID3 TXNIP H3-3B NDEL1 PGK1 SERPINB5 TAGLN2 TMX4 TUBA4A PITHD1 RASGRP2 FLT3LG IL6ST TUT4 ODC1 G3BP2 ZC3HAV1 RESF1 KMT2C ACTB SPRR1B RCAN3 IL10RA CRIP1 EEF1B2 CHD1 DUSP4 INSIG1 PHF14 CD27 TGFBR2 ANXA2 RASA3 TSC22D3 GRPEL1 ZRSR2 GTF2B CNN2 OSTF1 ZFP36L2 HLA-DRA CHD2 MGAT4A ITGA4 YPEL5 MYL6 EEF1D CA5B ANKRD37 NR4A3 MAL LGALS1 GLA LEF1 SAT1 TIPARP TUBA1A H4C3 FKBP4 SLC3A2 GAPDH TAGAP HSP90AA1 HERPUD1 UBE2S DIPK2A MARCKSL1 CEMIP2 LRATD2 ATP5MC3 DOK2 GABARAPL1 LSR SLC25A38 CITED2 TSPO ERO1B SQSTM1 ARL4D GPR183 ARHGAP15 TUBA1B LBH HLA-DQA1 SRSF7 RNF139 NKRF CDKN1A CASS4 GOLGB1 TLK1 SBSN MCL1 SKAP1 CYBA HSP90B1 SC5D TUBB4B TXN SNAPC1 ATP1A1 VIM HLA-E PCSK1N EPB41 ACTG1 EIF5 F11R PIK3R1 NOSIP INPP4B DNAJB1 FAM53C NR4A2 EEF1A1 DDIT3 RBM17 DNAJA1 ADD3 DDX3X PFDN5 BATF GPR171 SDCBP SELENOK TRA2A TMSB4X CSRNP1 FOSB ZEB2 SUSD3 RSBN1 NEU1 TOMM7 SERPINB4 CD9 EIF1 AMD1 TUBB2A NCR3 ANKRD12 RIPOR2 TENT5C BCL2 PSTPIP2 RSRP1 BCL11B TIMM8B EGLN3 BRD2 GPSM3 CASP3 CYFIP2 DSC3 JUP SOCS1 CCL5 NEK7 PTGES3 PPIB TSPYL2 LMNA KLF3 CRTAP IL22 IFITM2 LTB CALML5 SF1 TTC39C NR4A1 PRDX1 PTGER4 KIF2A BTG2 MPZL3 PTPN13 ITM2B IL32 HSPD1 PRMT9 TNF DEDD2 ALOX5AP C12orf57 PLAUR GLIPR1 BTG1 RHOH ZNF296 S100A11 KLF9 PDCD4 CD63 ABHD5 RTKN2 DPP4 DDX24 ZNF106 DUSP2 GZMM GADD45B RBM39 SLBP GOLGA4 SEMA4D ATP6V0C DSG1 MIIP ELF1 UBC EZR FTL EIF4A3 UBE2B SERTAD1 KCNA3 WSB1 MSL3 TNFAIP3 MDFIC MAP1LC3B CXCR6 TSHZ2 CENPC MGP CD48 SLFN11 TNFRSF18 FUS HNRNPAB BCAS2 STK17B ETV3 PSIP1 HSPH1 CHMP1B CDC42EP3 JADE1 SLC38A2 SLF1 AHI1 PHF1 CAPG ARL4A ITGAE CD28 KLF2 NFKBIA KANSL2 SBDS SMDT1 TC2N POLR2A RPP21 ICAM2 MYL12B SESN2 LRIF1 FNBP1 RHOC IER2 SCML4 IL6R CD46 IVNS1ABP FGFR1OP2 ITGB1 KAT6A SEC61B JMJD1C ARAP2 SMCHD1 IFI27 FOSL2 CLIC1 ARPC3 RALGAPA1 SERF2 SARAF CCR6 DCD ZNF217 CCND3 SNRK DHX36 SLC2A3 DNAJB9 SLC20A1 ATP1B1 ITM2A DYNLL1 S100A10 MIF UBB SIT1 HBP1 SH2D2A CCR7 BAG3 SAP18 ZFAND5 PNP TGIF1 HSPA5 CDKN1B KDM2A H2AZ1 ZNF331 CDKN2AIP PFN1 PPIA RNF149 SPARC RASGEF1B SLC38A1 RGCC CFL1 VPS37B UAP1 SH3BGRL3 NME2 RGS1 ZFP36L1 MIDN NDFIP2 HSPA8 STMN1 CDK17 SPTBN1 CD55 SORBS3 TYMP TNFSF10 MT2A IL26 CREM CFD SORL1 NBAS CXCR4 FXYD7 FOS PER1 S100A6 CD74 KLHDC2 MCUB HSP90AB1 ZNF292 JAK1 LY75 LGALS3 PRPF38B JUNB COXFA4 PPP1R10 HERPUD2 CDCA7 GNA15 EIF4B PAFAH1B1 CD40LG CD99

Column: 41467_2024_46540_MOESM7_ESM.xlsx-T1-gene_1
Genes (564): B2M BTG3 POLR2K CDKN1B CAPZA1 MT2A JUNB DCTN3 WASHC3 TBCA AP1S2 GLRX SOCS3 SARAF FLNA NSD3 ANAPC16 HINT1 EHD4 CIB1 HOOK3 ATF3 CCDC124 ACTG1 EIF4A3 HSP90AA1 ADAR PDE4B MYL6 MRPS6 CFL1 CSTB FDX1 PSMB8 ANKLE2 NDFIP2 UBA52 RNF187 HLA-B IAH1 LY96 TPI1 UCP2 SH3BGRL3 OCIAD1 TMSB10 SERP1 H2AZ1 IL6ST NFKBIA SEC11A CYSLTR1 PPP2R1A CTSW IL9R MORF4L1 LGALS1 LAPTM5 FAM174C COX7A2 ACTR3 MCUB RCSD1 PHF3 PTGER4 NFE2L2 ADIPOR1 GOLGA4 ARLN TLE5 HLA-DRB1 SERF2 ITK FAAP20 HMGN3 YBX1 DYNLRB1 PFN1 ARPC4 CHMP4A RGS16 CD9 CDC42 PPM1G SUN2 LDHB LAMP1 NR4A2 FOSL2 IL22 NEDD8 SF3A1 PLEKHJ1 TSC22D3 GUK1 PSMA6 IFITM3 DAZAP2 MYG1 EIF6 MYH9 PRELID1 DGUOK SRRM2 WDR83OS MYADM CCDC85B YWHAH BANF1 SRP9 SPRR1B CDC123 SF1 IFITM2 CD53 BTG2 CYC1 HMGN4 DAD1 DCTPP1 TIGIT MMADHC ARPC3 IL32 NR3C1 HNRNPAB CALML5 TNFSF14 NFKBID GLOD4 BLM ATP5F1C SLC4A7 MAGOH REST TGFB1 PSMB6 ACTB RGCC CAMK4 HMGN1 C1D PSMD13 ITM2B CD164 CORO1B PSMB2 ALOX5AP CD47 FXYD5 RNASEK LDHA RELB CD7 COX8A ACADVL ATP1A1 TRAPPC5 TRIM59 FTH1 PDLIM2 NOP53 SELENOW RHOA MZT2A HIGD2A TOMM6 ATP6V1F ANAPC11 FKBP1A GRB2 TNFSF10 SQSTM1 ETHE1 SAP18 JTB NME1 ADAM19 UQCRFS1 ATP5MC2 CSF2 CAP1 NINJ2 CLIC1 DUSP4 UBA2 NFATC2 JAK1 SNX3 PYURF SPPL2A DUSP2 SCP2 PPIA CMPK1 ECH1 GEM GNB2 NOP10 PRRC2B IGFLR1 ZYX NDUFB8 PRDX1 MTCH2 TIMP1 SNRPD3 PSMB1 GTF3A TMX4 MAP1LC3B TXNDC17 NDUFS8 TMEM160 IDS JPT1 TNF FAM50A PTPRC CLTB OAZ1 PPP2CA TSHZ2 DNAJB1 MT1E PARK7 GOLT1B JUND NDFIP1 RAN AREG COX6B1 GZMA LAMTOR5 KRAS SEPTIN6 GMFG NBAS DOK2 NAAA MBP SPEN ARF5 NT5C PSMB3 ORMDL1 ATP5MC3 PSIP1 KLF6 OSTF1 POMP GPBP1 CD3D ZFP36 PKM PDCD1 TRAPPC1 TPM3 SYPL1 CHCHD10 NDUFC2 YWHAQ ACAP2 CCSER2 PSMA3 LMNA DYNLL1 PDCD10 UBC IFI16 PHPT1 STK17B SCAND1 REXO2 TMEM123 NUCKS1 NR4A3 SNX9 KRT7 ATP5PD CAPZA2 SUMO1 GPR171 CMTM3 TTC39C GLIPR1 ARL5A UBE2L3 MCL1 REEP3 ABRACL NICOL1 SLC25A3 H3-3B SNX6 EMP3 EIF3K SEC61G STUB1 PGLS SNRPE SNRPG PNPLA2 RAC1 ANXA11 PTPN7 AGGF1 ANXA2 PSMD7 HMGN2 AHNAK XBP1 TNFRSF18 FKBP5 CLDND1 MRPL28 R3HDM4 LAT KDELR2 LRRFIP2 TOB1 HLA-DQB1 STRAP KTN1 SLC5A3 TMEM59 HIKESHI MRPS21 RALGAPA1 GTF2A2 GAPDH RASA2 ANKRD12 SEC61B KLRB1 ARPC5 TGFBR2 IDH2 BUB3 OSTC PIM1 AKIRIN1 H3-3A ATP5PF COX6A1 CTSC POLR2G SSU72 RGS1 MRPL16 VAMP8 HMGB1 RNF149 BTG1 SRGN HMGA1 PSMB4 PCBP2 TIPARP SUMO2 TXNIP FOSB EGR1 RNH1 SLBP SRP14 PIM3 LIMA1 APP CD69 MYL12B NDUFA12 ANP32B ESD CXCR4 SPAG9 HAGH GADD45GIP1 ZBTB1 ZFP36L2 DPP7 TMEM167A PFDN6 UBE2N AAK1 SRSF4 CKLF HSPD1 RB1 C1orf162 RAB5IF TRMT112 MRPL13 DDT HSPA1B SELL RCN2 PSMA5 EEIG1 UBE2W SF3B5 MICOS10 NDUFAF8 UBB PSMA4 COX7A2L EGLN3 SDHC S100A6 ILK NDUFS5 BATF FNBP4 SBSN PDIA3 ARPC1B ETS2 AIP DIAPH1 PHF1 GLUD1 SYNGR2 PER1 LRRFIP1 RIOK3 MAP3K8 TNKS2 GADD45B MTCH1 MRPL41 PFKFB3 GLRX3 METTL9 RANBP1 ERH RBX1 RCAN3 SPCS2 CRTAP CAPG DUSP1 BRK1 RNF181 SPCS1 COTL1 UBE2D2 PTMS COPE RBM17 CYB5B UBE2G1 RSL24D1 TNFRSF4 PLAAT3 IL26 CYBA TMEM14C CAPN2 CACYBP SSBP1 ZFAND5 RAB11A ATP5F1D KDSR INSIG1 S100A11 TNFAIP8 NR4A1 CST3 UBLCP1 TXN CARD16 CHCHD5 TNFRSF1B ARL6IP5 COX7B NDUFA13 NDUFA11 SDF2L1 ITSN2 PPP3CA SKP1 TNFAIP3 AP2S1 UQCRH MZT2B CHMP5 EIF3E LAPTM4A MYL12A SEPTIN7 PDE7B NFKBIZ HSPH1 SRSF3 PLEC BAG1 HSPA1A GIMAP7 DEK H2AZ2 PCBP1 EIF5A SMCHD1 PSMA1 MEAF6 CAST H4C3 COX5A CD55 TMEM50A SUB1 TENT5C ATP6V0C AKR1A1 TMSB4X LGALS3 IL17RB PSMG2 RAC2 CIAO2B RNF7 ETS1 ATP6V1G1 CALM2 SOCS1 TPM4 LAMTOR4 FOS SNRPC SRSF9 NCOR1 SRSF11 COX4I1 ITM2A PHLDA1 PSMD4 UQCR10 ATF7IP2 EIF3I PSMA2 IKZF1 HSPE1 DNPH1 VPS29 CSRNP1 CD151 VPS28 ENY2 C1QBP FBXO32 THEM4 HSP90AB1 SOD1 P4HB NSMCE1 IFITM1 NAP1L1 AHR ELOVL1 ATP6V0E1 S100A4 IL2RG ARL6IP1

Column: 41467_2024_46540_MOESM7_ESM.xlsx-T1-gene_2
Genes (201): HNRNPA3 CAP1 CD8B CDC42 AHR DUSP2 FMNL1 VCP BCL3 RCBTB2 HNRNPU RBM25 COX5A SF3B1 METTL9 FTH1 IER2 HSP90AB1 HSP90AA1 RELB CSDE1 SEPTIN7 EZR TNFRSF18 CST7 EIF4G2 ARF6 PPDPF IFI6 GUK1 ATP6V0C CLTB FAAP20 ARHGAP30 IL2RG CMTM3 TUBB MYH9 ETNK1 IKZF3 RESF1 GLUD1 PIM3 CHCHD10 MPG HSPH1 MAP4 NFKBIA JUN PTPRC RNF213 YBX1 GNB2 MBNL1 XBP1 TRIM22 CCR6 CLTC NENF EGR1 PTPRCAP CRIP1 PKM SSU72 ACTR3 RGCC SERINC1 MOB1A ANXA11 STAT3 TNF NDFIP1 TPM3 HSPD1 ZC3HAV1 HLA-B CD164 XRN1 LCP1 RAP1B CHD2 GADD45GIP1 CLDND1 ZFP36L2 SOCS1 UBC PTMS CFD CCND2 SLC2A3 CDC50A PHLDA1 XRCC5 MACF1 CHST11 RSRP1 STAT1 UQCRFS1 SNX9 EIF4G1 HSPA8 PGLS TNFAIP3 BHLHE40 DDX6 SRSF2 YWHAH ANTXR2 VPS13C MZT2A GADD45B LMNA FTL CLIP1 RAB3GAP1 SRPRA CD69 CHST12 HSP90B1 HNRNPA2B1 PDCD4 PRELID1 DDX3X NICOL1 SMC1A CACYBP SPTAN1 CALR CAPZA1 PNPLA2 TMEM123 IQGAP1 SYNE2 DNAJB1 GOLGB1 ARHGEF6 EGLN3 CD46 SLC38A2 LUC7L2 TSC22D3 ITGAE NOP53 TRIR MSN HSPA4 DUSP1 SERPINB5 COTL1 UTRN TRAPPC5 ATL3 SNX3 NT5C TESC LIME1 SERP1 ZYX H2AZ2 ATP5F1D CCDC85B HSPA1A ACTR2 BRD2 CCR10 LNPEP MZT2B RAC1 SMARCA5 MRPL41 CANX IL22 HSPA5 PFN1 CEP350 GPBP1 CD7 HLA-DRB5 RAD21 TMEM160 BCLAF1 AREG KIF2A STUB1 FBXO32 CORO1B HSPA1B CYBA DPP7 EIF3F BTG1 PRRC2C YWHAZ HNRNPK CD96 RAB5IF HMGN1 NUCLEOLIN EML4 C1QBP JUND

Column: 41467_2024_46540_MOESM7_ESM.xlsx-T1-gene_3
Genes (155): CANX CAPG CALML3 IFI27 PLEC HINT1 HERPUD1 GPSM3 CST7 MYH9 AKAP13 MSN PPM1G HLA-B IL13 PIM1 SH3BGRL3 CSTA FABP5 SF3B1 SPOCK2 ATP5MC2 SELENOK TYMP PFN1 CAPRIN1 LAMTOR4 PFDN5 GADD45B TPM4 IQGAP1 CD96 AREG GZMA TAPBP WIPF1 EIF5A CASP8 LGALS1 FLNA ADAR CITED2 MIIP ITM2B OAZ1 ACTR2 HLA-DQB1 PTPN13 VIM JUP SBSN TIPARP TMEM123 TNF IL22 CD7 TNFAIP3 LRRFIP1 RNF213 EEF2 H3-3A H3-3B KLRB1 CHRAC1 UBB CCSER2 STAT3 ZEB2 ETS2 EIF4G1 SPSB3 NIBAN1 NR3C1 RGS1 HNRNPA3 NDUFS5 DSG1 FTL LIME1 CALR CCR6 CRIP2 COX7C SLC4A7 HNRNPU MYADM CSF2 KDSR SOD1 SRSF2 IFITM2 CST3 HNRNPA2B1 PRELID1 JAK1 CUTA NDUFA13 LCP1 EMB AHNAK SERPINB5 ITGAE APP RCBTB2 HCST CCR4 SPRR1B JUN MBP BTG2 NUCLEOLIN CXCR4 RFTN1 EIF4G2 CLTC CYBA COXFA4 S100A10 CALML5 CORO1B RESF1 BAX NFKBIZ ADAM19 ZNF267 HOOK2 SLC2A3 PNRC1 MACF1 IDS CD52 CKLF EMP3 ATL3 BHLHE40 NFKBIA SPPL2A HLA-DRB5 ACTN4 PDIA3 BTG1 AHR ITM2A RGCC IKZF3 MT2A PRDX1 VCP S100A4 ITK NOP53 MAP4 MBNL1 HPGD STAT1

Column: 41467_2024_46540_MOESM7_ESM.xlsx-T2-gene
Genes (169): SIGIRR NKTR PIK3R1 RCSD1 PSTPIP1 ZC3HAV1 CCR8 RICTOR LDHA S100A11 PDE7A LUC7L3 USP16 ITGB2 DCN ATXN7L3B TFDP2 NCOR1 STMN3 FUS ERN1 ARL6IP4 SUN2 PIBF1 CHD6 SBSN LPAR6 TUT4 MAZ FOXN3 THEMIS RECK CD200R1 PSIP1 ABHD14A CA5B ARHGAP15 SLF1 KIF21A CD96 ZBTB20 ZFP36 TPD52 TMX4 NECAP1 NSD3 KCNA3 STX16 ANKH MYL6 DSG1 PHF3 HCST ARHGEF6 MT2A SRGN TAGLN2 BCL2 DOCK8 ZNF638 ANXA2 SPRR1B CASP8 SCAPER SFMBT1 USP34 JAK1 VPS13B ACTB RFC1 SLC2A4RG SERPINB4 RESF1 IL6ST GLIPR1 CCDC80 CD52 MECP2 CRTAP UTRN RC3H1 RCAN3 ATP9B ANKRD36 KIF2A MGP PTMA DYNLL1 ACAP2 CELF2 CCL5 CRIP1 IL7R SORL1 ZRANB2 TRIM38 GAPDH TXN TMSB4X TGFBR2 HLA-E MDFIC H1-3 MGAT4A MAL PPIA ACAP1 TMEM87B CREBRF CCNL1 CWF19L2 HLA-B CXorf38 PARP8 ANKRD36B FNBP4 IFI27 DPYD CD40LG CDC42EP3 HOPX RBMS1 LTB ILF3 RBL2 S100A10 OFD1 TMC6 NFATC3 SMAP1 ITM2B ACTG1 TXNIP CCSER2 FBXO3 ID3 UBXN11 CD8A KIAA0040 CCND3 ZNF331 TNF USP15 STN1 FKBP5 RCBTB2 INPP4B PIK3IP1 MARCHF6 CERT1 SCML4 DSC3 DPP7 SLC4A7 HP1BP3 CALML5 LMNA MCFD2 PATJ NR4A2 ZNF292 FXYD7 NME2 SOS1 WWP1 LNPEP TC2N PHF1 SYNRG

Column: 41467_2024_46540_MOESM7_ESM.xlsx-T2-gene_1
Genes (408): IFI16 METTL9 RNASEK GSTO1 EIF3E MRPS34 NDUFA13 ARPC3 NR4A1 PSMB10 SRSF4 SRP14 RGS1 FABP5 NDUFC2 RCSD1 LMNA CALML5 PSMB4 NOP10 LSM6 FKBP1A SARAF ARF4 MAP1LC3B HSPD1 UBB JPT1 COX8A C1QBP IL6ST TMEM59 THEM4 CNIH1 AAK1 PRDX1 POLR1H COX7A2 R3HDM4 SQSTM1 NR4A2 OAZ1 EGR1 NEDD8 ARPC4 UBE2L3 COX6B1 HMGB1 ATP6V1F DCTN3 CSRNP1 S100A11 PIM1 CD47 SMCHD1 LAMP1 MYL6 DNAJC8 HIGD2A PPM1G H3-3B SF3B5 RAC1 FAAP20 LDHA PFN1 ARF5 YBX1 RAN SERP1 WDR83OS BTG2 PSMB6 MCL1 COX6A1 RAB5IF MYL12A PRDX3 FOXN3 OCIAD2 GMFG PLAAT4 TOB1 UQCRFS1 PDCD10 SNRPG MTDH BTG1 REST CD55 MGST3 ZYX H2AZ2 ETHE1 SUMO2 SNRPE TAX1BP1 SNRPB2 SUB1 LAMTOR5 PSMD7 DPP7 ATP6V0C TXN ATP5F1C EIF3K SLBP SERF2 GLRX NDUFS5 CKLF ARLN SMAP1 MRPL13 ITM2A BANF1 PSMG2 XRN2 SEPTIN7 ATP5MF ADAR SUPT4H1 NAP1L1 UBE2B CFL1 ID2 DEK PSMA6 PLIN2 CCDC85B PSMB1 IKZF1 DDX17 TXNIP PGLS RBM17 LGALS3 PHLDA1 RCAN3 GLUD1 ZNHIT1 S100A6 ARPC5 SELL NCOR1 FXYD5 PSMB8 PPP2CA SNX3 ATP5PD GNB2 UBE2D2 YWHAZ LRRFIP1 OCIAD1 SUMO1 PSMA3 TNFAIP3 AHNAK NME1 ACTG1 PSMA2 RAB11A COTL1 IFNAR2 DUSP1 CLTB PSIP1 NDUFS8 RAC2 TXNDC17 HSP90AB1 GRB2 TMX4 SH3BGRL3 LRRFIP2 SRRM2 CDC42EP3 RHOA PSMB2 JAK1 SRP9 S100A10 EIF3I XBP1 GTF3A ADAM19 PNPLA2 S100A4 NIFK LAMTOR2 FNBP4 MT1E GFUS PHPT1 SOCS1 NFKBIA GPSM3 NDUFA11 KRAS POLR2A TNFRSF1B ABRACL LSM7 PRRC2B GUK1 ITSN2 PCBP2 UXT HINT1 ANP32B TMEM123 SEC11A ALOX5AP ARL6IP1 TAGLN2 TNFRSF18 PCBP1 MYL12B ACAP2 RBM8A DYNLL1 CCSER2 NDUFA12 UBL5 CD69 UBE2A DUSP4 STRAP LIMA1 UCP2 SNRPD1 UBLCP1 MRPS21 NFATC2 MYDGF H4C3 MZT2A SSR4 RBX1 ATP5MG ESD COX5A RGCC HMGN1 LGALS1 BRK1 KLF6 CD3D ATP5MC2 ATF3 SLC25A3 KLRB1 CAPN2 PDIA3 SRGN CD9 NUDT22 EEIG1 UBA52 PTPRC RASA2 PSMB9 RANBP1 TRMT112 NT5C EMD CIAO2B ENO1 MDH1 GIMAP7 MRPL41 MZT2B NUTF2 PRELID1 DDIT4 ISCU GADD45GIP1 ZFP36 PPIA DDT TRAPPC5 H2AZ1 SNX6 LSM5 PTGES3 TSC22D3 FTH1 CXCR4 B2M TMEM167A CMPK1 DUSP2 PSME2 JUND SERPINB4 SLC2A3 RNF149 NOP53 ACTR3 SEC61B NDFIP1 TMSB4X KGD4 PPP6C FOS ATP6V0E1 HMGA1 PSMA4 P4HB CAPG ATP1A1 LAMTOR4 TPM3 GIMAP5 EMP3 PYURF HIGD1A CRIP1 TPI1 SEC61G ATP5F1D TMEM14A TBCA CYSLTR1 TIMP1 PTGER4 CST3 HLA-B UQCRH CORO1B POLR2F PIM3 CAST MTCH1 CAPZA2 MAGOH NFE2L2 SUN2 TRAPPC1 KDSR SNRPD2 MRPL20 PPIB NICOL1 ERH ZFP36L2 IFITM1 UBE2N ANXA11 TTC39C IFITM2 PSMB3 FOSB KTN1 BTF3 AP2S1 SELENOH CMTM3 MBP GIMAP4 H3-3A GZMA PPP1R15A GPBP1 MMADHC SLC4A7 CDC42 SBSN SKP1 CMTM7 LDHB ZNG1A MCUB MYH9 POMP SOD1 TMEM160 TMSB10 MRPS6 LYPD3 HSPA1B CLIC1 C1orf162 HLA-C CCDC12 SELENOW JUNB CSTB CD52 VAMP8 NDUFB9 CHCHD10 HSPE1 ITM2B PSENEN NSD3 DAZAP2 IL32 OSTF1 MRPL51 GAPDH MT2A PRDX2 SPRR1B ATP6V1G1 ATP5MC3 IFITM3

Column: 41467_2024_46540_MOESM7_ESM.xlsx-T2-gene_2
Genes (110): CCT6A STUB1 THEM4 CDC42 AREG UQCRFS1 SF3B1 HSPH1 ENO1 PRELID1 SUN2 LDHA S100A8 FAAP20 IFI16 PET100 CMTM7 COX5A EIF5 ARF5 NT5C COTL1 NDFIP1 MZT2A SERP1 SARAF ATP6V0C SOCS1 HSPD1 CXCR4 SERPINB5 CLTB CCDC85B PFN1 C1QBP NUCLEOLIN PDCD4 MRPL41 IL2RG TSC22D3 MCUB PSME2 NAAA LCP1 SRSF2 DUSP1 ANP32B R3HDM4 HMGN1 CYBA RNF187 ZFP36L2 RAC1 BHLHE40 EML4 HSPA1B PTPRCAP HNRNPA2B1 CD96 JUND GADD45GIP1 TNF HLA-DRB5 NICOL1 ANXA11 PGLS RESF1 RCSD1 HSP90AB1 ATP5F1D H2AZ2 HNRNPU IKZF3 DUSP2 JUNB GNB2 CMTM3 CD7 CALML3 FTH1 BTG1 BAZ1A BZW1 CD69 NOP53 GLUD1 CAPZA2 TRIR DPP7 CALML5 SEPTIN7 LIME1 DDX3X FABP5 RGCC YBX1 CANX YWHAZ ACTR3 XBP1 ZYX BCLAF1 CHCHD10 SRSF9 PTPRC TRAPPC5 NFKBIA GUK1 MZT2B USP15

Column: 41467_2024_46540_MOESM7_ESM.xlsx-T2-gene_3
Genes (108): SBSN EMP3 FTL VAMP8 TMSB10 BTG2 S100A8 PLAAT4 LRRFIP1 FAU CSTA TXN ISG20 NCOR1 ITM2B AHR APP ALOX5AP PPM1G LIME1 KDSR GMFG TNFAIP3 S100A10 NDUFS5 SLC2A3 GPSM3 STAT1 IFITM2 CST3 PSMA2 PDIA3 NOP53 CKLF CD96 PPP1R15A TMEM258 SF3B1 HNRNPU HSPA8 JAK1 MCL1 PRELID1 CRIP2 CD3D JUN SERF2 HLA-DRB5 ZFP36 LTB MYH9 ITK PLEC TXNIP CORO1B CALML3 ACAP1 CALML5 DAD1 AHNAK FABP5 HLA-B RESF1 SOD1 SLC4A7 KRT14 TMEM123 PNKD SPRR1B SERPINB5 IFITM1 ATP5MC2 ZFP36L1 DDX3X LMNA ATP5IF1 NFKBIA FXYD5 LSM6 S100A16 MAL CD52 CLPP CRIP1 EEF1D STAT3 PTPRCAP GIMAP4 DUSP4 PDCD4 NOSIP BHLHE40 STK17B ERGIC3 CD7 ATP5MG IFI27 CALR CYBA CST7 BTG1 EIF5A PSMB3 GZMA HINT1 CANX TYMP JUP

Column: 41467_2024_46540_MOESM7_ESM.xlsx-T3-gene
Genes (93): MAPRE2 DUSP4 FTH1 NR4A1 SLC2A3 CALML5 SNAP29 BRD2 SLC38A1 DNAJB1 ATAD1 PER1 UBC PAG1 SERTAD1 TRAF5 SYNE1 FTL LBH SMCHD1 FOXP3 LMNA DUSP2 RALGAPA1 PFKFB3 SBSN CTSW GLA CHD2 UAP1 TNF ZFP36L2 FOXP1 CCDC14 RB1CC1 CRIP1 SAMTOR TENT5C ANKRD37 NR4A3 NR4A2 MCL1 CKS2 RGCC CCND3 PRR7 KLF9 ACTG1 PIK3R3 PNRC1 VPS37B DNAJA1 CXCR4 IDH1 CORO7 RNF139 RSRP1 HSPH1 JUNB EMP3 PIK3R1 IGFBP5 RUNX3 ZNF800 YPEL5 S100A11 TULP4 CITED2 IPCEF1 PRMT9 B3GNT2 SOX4 ODC1 TSPYL2 PPIA VAV3 RTKN2 CSRNP1 EEF1A1 PSIP1 FOSL2 DDX3X TAGAP TNFRSF4 BTG2 TXN CD96 DEDD2 EIF5 LPP H4C3 ZNF331 JMJD1C

Column: 41467_2024_46540_MOESM7_ESM.xlsx-T3-gene_1
Genes (429): GRB2 DNAJC1 JUND TSC22D3 NDUFA8 ACADVL ZNF331 GLUD1 FLNA SQSTM1 ZFAND5 NSD3 SUN2 SF3B6 S100A11 SH3BGRL3 TNFRSF18 LTA ITM2C PRDX1 STK17B TPM4 R3HDM4 TMSB4X DYNLL1 ATP5MF LRRFIP1 PSMB9 NAAA DYNLT1 TOMM22 CAST AHNAK TNFSF10 SLBP POLR2I LAYN RASSF5 ERH AP2S1 PSMB3 SERP1 DYNLRB1 DUSP2 ACAP2 HLA-B MRPL13 TBCA FAM174C EIF4A3 LDHA HMGB1 VAMP8 SUMO1 ATF3 NDFIP1 FOSB PSMA5 CALM2 RNASET2 PHPT1 ARPC4 SRRM2 PPIA IFITM2 H3-3B IFITM3 PSMA1 ODC1 TMX1 SNX3 HSPA1A COX6A1 NINJ2 PSMA4 SNRPC VOPP1 CD3D PPM1G TMEM123 TSSC4 ARL6IP1 ATP6V0C RCAN3 TXNDC17 CNIH1 NHP2 ZFP36L2 GTF2H5 NDUFAF8 RCSD1 SUMO2 DEK CLDND1 AGTRAP HNRNPAB COX16 MAP1LC3B ANP32B NDUFC2 BTG3 SNX6 PSMB2 PSMB1 SOD1 BTG1 ARPC5 ENTPD1 KRAS MZT2A NDFIP2 LGALS3 ETS1 BRK1 PSME2 MAT2B KDELR2 RRP1B SYNGR2 PPP2CA HSPA1B HSPE1 CYC1 TNFRSF25 DPP7 CCND3 TMEM50A IFITM1 SNX9 TMEM160 COX4I1 CCDC85B UBE2B RSL24D1 RNASEK SMARCB1 JUNB CXCR4 CPNE3 COX7A2 UQCRFS1 ESD PSMA2 ATP5PF MAP2K3 SF3B5 SLC4A7 NME1 P4HB RALGAPA1 URM1 TTC39C UCP2 PPDPF SELENOW ARF5 NFKBIZ EIF5A SBSN GADD45B DAZAP2 IFNAR2 HSBP1 SPPL2A LAMTOR5 CDC42 CHST11 GPSM3 MT2A PHLDA1 CCT2 CD44 SRP14 SELENOH LYPLA2 ARL6IP4 BANF1 UBB PSMD14 ARF4 STUB1 SH2D2A GLRX EMP3 SEC61G FAM50A ACTG1 UBE2L3 ISCU TMX4 NR4A2 MZT2B PDIA3 EIF6 H4C3 CIB1 PSMA6 MBP GNB2 NFATC2 ACAA1 NEDD8 CD164 SRSF4 FAAP20 FNBP4 BTG2 RASA2 HSP90AB1 MYDGF TNF HSP90AA1 SARAF EPB41 VPS29 ATP6V0E1 HLA-DRB1 SMCHD1 PSMD7 CMTM3 CD7 MRPL41 ATP5MC3 DUSP1 IL6ST TSLIG1 LSM7 SPAG9 PSMB6 JAK1 WDR83OS TNFRSF1B PFN1 LMNA UBE2D2 GTF3A CAPN2 SERF2 SNRPG THEM4 C11orf98 RAN LGALS1 PAPSS1 ATP5MG LSM6 MAGOH PPP3CC NOP10 MRPS6 GALM RGCC EGR1 CFL1 BATF XRN2 CLTB PIM3 NT5C SPRR1B TXN JPT1 RAC1 NDUFA6 NDUFB2 SKP1 ATP5MC2 GADD45GIP1 PRELID1 LSM5 COX7B HTATIP2 PGLS RBM8A RGS1 FANK1 NCOR1 CMTM7 OSTF1 PCSK1N RNF187 PDCD10 NIFK CHCHD10 HLA-DRA TRAPPC5 PSIP1 ARL6IP5 ARPC5L ATP1A1 ITM2B EIF3E AKIRIN1 COX8A PDCD2 MYL6 KTN1 PTGES3 YWHAH NFE2L2 HNRNPF HPGD SH3BP5 SUB1 PFKL MRPL47 YBX1 EIF4E ADAR RNF149 PSMD4 SNU13 FDX1 ZFP36 GRINA DAD1 SRSF3 RBX1 CSRNP1 MYL12B FTH1 OAZ1 ADIPOR1 PWP1 ABRACL MCL1 RBM17 LTB NDUFA7 PTPRC ARHGAP4 CBX3 ATP5F1D NFKBIA PRDX3 LIMA1 RAB5IF TMSB10 SOCS1 UQCRH ALOX5AP PYURF CAPZA1 METTL9 RANBP1 CKLF MTCH1 CHCHD5 MRPS34 PA2G4 MYL12A ATP6V1F H2AZ2 GUK1 H2AZ1 CORO1B UBA3 TMBIM4 CSTB SEC61B CD47 TPI1 S100A4 GPBP1 NICOL1 PCBP1 HIGD1A TNIP3 FUT7 PTMS UBA52 COTL1 CHURC1 CIAO2B ITSN2 HMGN1 RRP7A HSPH1 RFTN1 MICU2 COA3 MYH9 NUCKS1 CAPZA2 TLK1 SEPTIN7 EIF3K LAMP1 PSMA3 TLE5 RHOG HSPD1 KDSR C1QBP PCBP2 CALML5 TNFAIP3 ZYX PNPLA2 BZW1 SEC11A LRRFIP2 POLR3K ATP1B1 POMP ZBTB1 CUTA SARNP ZFP36L1 HIGD2A AP1S2 RELB SOCS3 GSTO1 ATP5PO HINT1 COX5A KXD1 EAPP UBE2N ANXA11 COX7A2L SSBP1 EFCAB14 TRAPPC1 ACTR3 CST3 SUCLG1 B2M

Column: 41467_2024_46540_MOESM7_ESM.xlsx-T3-gene_2
Genes (133): CHCHD10 EEIG1 LMNA PTPRCAP SUSD3 FTH1 LCP1 GNLY RAB5IF ARF5 PRDX1 CCDC85B STAT1 ZFP36L2 NUCLEOLIN CDC42 FMNL1 NDFIP1 GNB2 LRRFIP1 BZW1 ENTPD1 TRIR PPM1G MAP1LC3B TNFRSF1B R3HDM4 HSP90AA1 CD99 S100A10 HSPA1A TNFRSF18 FAAP20 FAM50A GLUD1 LIME1 RAC1 SF3B1 LAMP1 PHLDA1 TLE5 CYB5A JUNB HNRNPU ANP32B KLF6 CD27 CFD SOCS1 PTMS CMTM7 FAM174C PRELID1 CXCR4 LDHA SOCS3 TBC1D10C CSRNP1 MZT2B RNF187 GDI2 UQCRFS1 TMEM160 RNASET2 FOSB HSP90B1 MBNL1 PDE3B MZT2A SUN2 PNPLA2 SF3B2 NOP53 HMGN1 IFITM1 ARL5A HPGD GUK1 SQSTM1 CYBA GPBP1 CLTB HSPH1 CD7 TUBB CALML5 TSC22D3 FCMR HSPD1 ITM2B PPM1M ANXA11 CMTM3 MAP2K3 COX5A ATP6AP1 ATP5F1D CCT3 CRIP1 RGCC YWHAZ TGFB1 TIMP1 ERH TRAPPC5 HSPA1B HNRNPA2B1 DUSP2 NAAA HSP90AB1 DPP7 TTC39C METTL9 PFN1 GADD45B BTG1 HSPA8 JUND HLA-DRB5 PCSK1N YWHAH RGS1 DUSP1 ZYX ATP6V0C STUB1 H2AZ2 ABHD14A COTL1 DDX46 YBX1 GADD45GIP1 NICOL1

Column: 41467_2024_46540_MOESM7_ESM.xlsx-T3-gene_3
Genes (110): CD79B CALR S100A4 AHNAK PTPRCAP CD3D NDUFS5 SUB1 ISG20 TMEM123 CD3E NUCLEOLIN CUTA ATP6V0E1 TRAPPC1 COX5A TRIB2 FMNL1 RNASEK MT2A PRELID1 GSTK1 JAK1 CKS2 ITM2B TXN HIGD2A UQCRH CTLA4 HLA-B RBL2 ATP5F1D TNFRSF1B RFTN1 SPPL2A SERPINB5 PDIA3 EIF5A TNFRSF18 CALML3 TIMP1 S100A10 EMP3 RBM17 PPM1G CYBA PFN1 CLTC GPSM3 ALOX5AP CSTA HNRNPU TMSB10 SH3BGRL3 PIM3 DYNLRB1 SUMO1 ATP5MG GMFG GADD45GIP1 MYH9 MYL12A SIT1 CST3 MYL6 CORO1B BAX CCDC167 C1QBP DDT ACAP1 FABP5 OAZ1 TEX264 SPRR1B LAMTOR4 CKLF TNFRSF14 NCOR2 RGS1 LTB CRIP1 HLA-DRB5 PCM1 CALML5 IFI27 ARPC1B TSHZ2 GNLY SBSN TUBA4A NFKBIA JPT1 HMGN1 LAT LAYN CST7 KDELR2 CXCR4 NCOR1 TBC1D10C ZFP36L1 LRRFIP1 SRGN HLA-DRB1 LGALS1 POMP IFITM2 CD70 LIME1

Column: 41467_2024_46540_MOESM7_ESM.xlsx-T4-gene
Genes (241): MT2A LDHA IL10RA NCOR1 TAGLN2 CCL5 SRGN MGAT4A BHLHE40 AAK1 IL7R S100A11 CENPC SNAPC1 KDM5C COG5 XRN1 ICAM2 ANKRD36 EIF5 CWF19L2 RNF111 FUS NR4A2 CXCR3 TNFSF8 CCND3 ACAP2 MYL6 SYNE2 ANKRD36B MGP SCAPER AZIN1 CD27 FRYL PPIA CASP8 IL22 GZMB SF1 DCN CHCHD10 TLE4 PATJ SEC62 CPQ KPNB1 S100A4 TIMM10B SORBS3 SENP6 ABHD14A LGALS3 SIDT1 LEMD3 EEF1A1 PDXDC1 CLIC1 TAGAP GZMM ARAP2 ACTB TUBB2A NSD3 RGS1 SLC2A4RG PTPRA TGFBR2 INPP4B SERF2 VIM PGK1 LTB ZNF652 GCNT1 CNOT4 SUN2 HLA-B LGALS9 ATM SLC38A1 SESN1 SIGIRR GLIPR1 TLK1 RCSD1 TC2N CDK5RAP3 CXorf38 LGALS1 SRSF7 MS4A1 PRRC2C HLA-E SH3BGRL3 ZRSR2 LPAR6 LY9 FLI1 ATP5F1E GAPDH LTBP4 FLT3LG SPINK2 PHF3 TSHZ2 CD7 XAB2 YWHAB DDX3X IL6ST SLF1 ZMYM2 RHOC DSG1 THEMIS TXN TRAF5 PARP8 PRKCQ ACTG1 ATP5MG CRTAP CAPG SORL1 SLC18A2 PNN NBAS RASGEF1B SMCHD1 STOM PSIP1 CFL1 ALOX5AP KCNA3 MIF TTC33 CCDC80 FGFR1OP2 PTGER4 IPCEF1 ANKRD37 CD48 ATP1B1 SERPINB4 IL32 IFITM2 ITGAL VPS13D CRY2 RASA3 PSTPIP2 H4C3 BCL2 PIBF1 MAPKAPK5 TMC6 ITM2B MRPS6 GPR183 H2AC20 ARHGAP15 RAN SLC16A7 TXNIP DDIT3 CDC42EP3 IL26 WWP1 PHF14 SERTAD1 SYNRG ZNF600 DPYD SPRR1B CEP68 LBR FOSB LMNA TMX4 DSC3 ZZEF1 CRIP1 ID3 ITGB2 KMT2C S100A6 TOMM7 SNRK PDE8A ATF2 ZC3H6 IFI27 VPS37B ZBED5 EIF4B CIRBP TSPYL2 ELK3 LBH ANKRD12 CMTM7 POC1B COX8A CDK11A CCDC93 RERE ITSN2 PRDX1 IL13 RALGAPA1 S100A10 KDM6A RNF216 RCAN3 PRDM2 ANXA2 FXYD7 TAF3 CD74 CSDE1 FLOT1 CA5B SCML4 CXCR6 TMSB4X EIF1AX NCR3 TNF CHD6 SBSN BTG1 MAL CEP85L NME2 PTPN4 FTH1 USP15 GNPTAB CALML5

Column: 41467_2024_46540_MOESM7_ESM.xlsx-T4-gene_1
Genes (492): NAP1L1 TIMP1 BTG3 CD70 NEDD8 PCBP2 TTC39C DPP7 PTGES3 NFKBIA NDUFA5 SUCLG1 OSTC ATP5F1D TMEM50A NDFIP1 TIGIT ARL6IP5 BANF1 LAMTOR4 ATP5MC3 H2AZ2 SARNP ID2 LIMA1 AP2S1 FAM174C PGK1 TOMM5 RALGAPA1 GZMB CCDC85B IDH2 MT1E LGALS3 ANXA5 GNLY NDUFS5 RHOA PPIB ESD RRP1B TPI1 ARF5 CD7 ACTR3 RNASEK MDH1 GZMA LGALS1 POLR2G CYSTM1 IFITM1 GLRX LMO4 UBE2L3 CHST11 RILPL2 LAMTOR5 EHD4 TENT5C PTPRCAP ETHE1 CRTAP SLBP MT2A RGCC MYL12A BTG1 NDUFA12 RANBP1 MZT2B ARPC4 PSMB5 NT5C TGFBR2 HSBP1 NFKBIZ RAC2 FTH1 TPM3 EIF3E TMEM123 SLC4A7 EMP3 PTMS PLCG1 IL7R IFI16 GLUD1 PPIA B2M CIAO2B SUMO2 S100A4 UBE2W SSBP1 HLA-DQA1 ARF4 GSTO1 JUND CSRNP1 CAPG PRDX3 JOSD2 NAAA CCS MYL12B SRRM2 PRELID1 H3-3B SUMO1 LRRFIP1 CDC42 NDUFC2 CALML5 VPS29 MCL1 SMCHD1 STK17A COTL1 C11orf98 CCSER2 FOSB STRAP SPRR1B YBX1 CNIH1 NDUFS7 ZFP36 PIN1 SUB1 BTG2 OCIAD1 SNRPG BATF CD82 ANXA11 CAPN2 MCUB MYL6 ZMPSTE24 NBAS NDUFV2 BAG1 DUSP2 GADD45B EIF3M LAPTM4A NDUFA6 ITM2B DAZAP2 TNF EGLN3 HINT1 ARPC5 IAH1 TPM4 MGST3 IL32 JPT1 XBP1 HSP90AA1 MAGOH S100A11 TNFRSF1B POLR2F DENND1B MORF4L1 LAPTM5 MRPL52 ENY2 LSM7 CSTB C12orf57 KDELR2 TESC MAP1LC3B SRI PFN1 VAMP8 LAMTOR2 PKM SUPT4H1 HLA-DRA TOB1 CAPZA2 MBP KDSR CIB1 TBCA NSMCE1 CD9 CHCHD10 PSMA6 SAR1B HLA-DRB1 NSD3 NDUFB2 CD3D GOLGA7 CD69 EDF1 CD74 KTN1 HSP90AB1 NENF DPY30 NDUFB8 TNFAIP8 PDIA3 SPCS1 MRPL28 PIM2 IFITM2 EEIG1 SRP9 CST7 COX5A TSEN54 VPS28 USP14 DAD1 ITM2A RAB4A CD63 PRRC2B PTPRC TNFRSF4 NCOR1 HIGD1A FAAP20 NDUFA13 GAPDH LDHA ACTR6 PSIP1 NOP53 EIF6 CD151 HSPH1 LRRFIP2 HSPA1A KRT7 PIK3R1 CDC123 RAC1 COX6B1 YWHAZ POLR2I SYNGR2 PSMD4 SELENOH S100A10 ATP6V0E1 COPB1 PSMB3 CIAO2A TLE5 CLTB RCSD1 BACC1 PDCD2 PSME2 PPP3CA ERH MMADHC ANP32B IL6ST ATP6V0C NDUFA11 FAM50A COX7B CARD16 ACAP2 POMP TXNDC17 REST CCT4 S100A6 SELL NUDT5 UNC50 PSMA4 CLDND1 ENTPD1 PPP1R18 AREG NFATC2 JAK1 PSMB8 MTCH2 RBM17 LAMP1 FBXO32 RNF7 COX7A2 NOP10 JUNB HSPE1 TXN YWHAH SARAF PPM1G BRK1 ADAM19 SRRM1 NDFIP2 UBA3 TMEM167A CST3 FKBP1A ARPC3 HSPD1 IL26 CKLF COMTD1 FOS DUSP1 THEM4 CALM2 AHNAK SELENOW PYURF GNB2 PPP3CC UBE2D2 GRB2 RCN2 SF3B5 RNF187 PHPT1 HLA-B HSPA1B PHLDA1 TRIM59 SACM1L COX8A ATP5MC2 PSMA5 NIFK ZFP36L2 ATF3 ATP6V1F MRPL17 C14orf119 TNFSF10 PTGER4 FPGS UBE2G1 CD47 DDA1 UBE2A HMGB1 SLA ACTG1 BUD31 C1QBP PSMA2 DYNLL1 CAPZA1 PSMD7 TNFRSF18 SEC61G SNRPB2 R3HDM4 PCBP1 ARL5A HMGN1 RNF115 CSF2 UQCRH RBX1 RAB11A RAB5IF ZYX HAGH ANP32A SPPL2A P4HB GEM PIM3 SRP14 CLIC1 LAIR2 UBB UQCRFS1 TMSB4X GUK1 ANKLE2 FDX1 TMEM141 GPR171 DNPH1 GLIPR1 PGLS SH3BGRL3 NICOL1 SEC11A ALOX5AP SPCS2 KDELR1 ECH1 ITGB1 SF3B6 MVP PFDN2 TMEM160 PSMA3 RAN LMNA PIM1 SKP1 EIF4A3 CFL1 CTSC METTL9 SH2D2A POLR1H RGS16 PDCD10 PDLIM2 IL2RG CYC1 SNX6 CD53 TRAPPC5 POLR2K IKZF1 PAPSS1 FXYD5 BZW1 JTB SOCS1 SRGN RTKN2 IL9R PRDX1 OSTF1 GTF3A AAK1 PNPLA2 JKAMP WDR83OS RB1 CMTM3 H4C3 BUB3 BST2 MRPL41 TMX4 OAZ1 ATP5PB TSC22D3 CXCR4 ARMCX6 SERP1 TIMM13 GADD45GIP1 SRSF9 NFE2L2 EGR1 PSMB2 MIIP TNFAIP3 SEPTIN7 SOD1 DEK PTTG1 UCP2 MRPS6 SBSN MTCH1 PRR13 PTPN6 NCF4 CNIH4 TMSB10 H2AZ1 MZT2A PRMT1 SFXN1 MRPS12 KRAS ABRACL STUB1 ZNRD2 SEC61B MRPL47 SDF2L1 NDUFAF8 CAST

Column: 41467_2024_46540_MOESM7_ESM.xlsx-T4-gene_2
Genes (141): CD7 CXCR4 NOP53 SRSF2 DUSP2 FXYD7 UBC CD96 CD55 ANP32B CLDND1 MRPL41 PDE3B PDCD2 HSPA1A PDCD4 CAPZA1 NCR3 COX5A GZMA CCDC85B LGALS3 CYC1 HLA-DQA1 MORF4L1 TLE5 RANBP1 ZFP36 DYNLL1 COTL1 PRRC2C PRELID1 PFN1 MPST CCR10 MRPS6 ZFP36L2 GNLY TNFRSF18 TRAPPC5 GUK1 NT5C TESC LMNA DUSP1 LTB SKP1 HNRNPUL1 CD69 TSC22D3 TNFSF10 SERP1 HSPA1B MZT2A GPX4 METTL9 ARF5 PIM3 PHLDA1 LIME1 BLM LPAR6 STUB1 HPGD IL32 ZYX CLTB ATP5F1D PTPRCAP MZT2B TNFAIP3 SEPTIN7 DPP7 TXNIP FTH1 MAP3K8 RGCC PTMS CLEC2B TTC39C TMEM160 SERPINB5 NICOL1 NENF FMNL1 YWHAH IL13 JUND AREG ITGB1 GZMB NFKBIA CD9 CD27 HLA-DRB5 CORO1A KRT7 YWHAZ CSF2 TOB1 GLUD1 HLA-C SLC1A4 ARHGAP15 XBP1 ORAI1 BZW1 BIN1 CHST11 TGFB1 UQCRFS1 MCUB NUCLEOLIN GNB2 HLA-B ISG20 EGLN3 CYBA TNF ANXA11 PNPLA2 HSP90AB1 RAC1 TAX1BP1 ARHGDIB C12orf75 R3HDM4 RCBTB2 CDC42 IGFLR1 YBX1 BTG1 PTPN6 NCOR1 RAB5IF IL2RG TRIR SRSF9 MAP1LC3B NDFIP1 SOCS1

Column: 41467_2024_46540_MOESM7_ESM.xlsx-T4-gene_3
Genes (87): LAPTM5 SRGN PDCD4 CCL5 CD7 NDUFA12 ALOX5AP SRP14 CALML5 BTG2 IFI27 CORO1A MT2A ITM2B POLR1D LITAF FABP5 CD3D ACAP1 CYBA CD27 BUB3 CSTA RCBTB2 NBPF15 MMP25 TBC1D10C IFITM2 BAX HMGN1 PRELID1 IL22 HLA-DRA SPRR1B BIN1 ITM2A LGALS1 HLA-DRB1 CALML3 FOS BTF3 GPSM3 LIME1 AHNAK SERPINB5 HLA-C AHI1 SUCLG1 APOBEC3C AHR EMP3 GZMB SPSB3 ARHGDIB CD74 RBM17 CST7 HPGD GNLY HLA-B ECH1 HLA-DRB5 TIMP1 EFR3A PPM1G SUMO2 BTG1 NDUFS5 HLA-DQB1 CORO1B CCDC107 CTSW FGFBP1 JUNB PFN1 TNFSF14 CHCHD10 NFKBIA PDIA3 GZMA NKG7 ISG20 PI16 EIF5A SUB1 HLA-DQA1 SBSN

Column: 41467_2024_46540_MOESM7_ESM.xlsx-T5-gene
Genes (253): XCL2 PTGER4 DNAJA1 CITED2 TGFBR2 MAP3K8 PRKCB JAK1 FTL CPD CLK1 FGFR1OP2 SDCBP CALML5 ITGAL KMT2E HSPA5 LBH MLLT6 CD40LG PRKCH SSH2 NR4A3 SMAD7 CDKN2D EIF5 SPARC TFG PDIA3 DSG1 GADD45B RALGAPA1 KIF5B ZFAND5 KLRC3 RAB37 TMX4 SLC25A24 GZMM ANKRD37 SMCHD1 JADE1 SPRR1B JADE2 HSPH1 DNAJB6 RSRP1 SLC2A3 GTF2B CLEC2B NR4A2 RBM17 ETNK1 ITM2A UBE2B CDK17 NUCLEOLIN GPSM3 CCDC85B RNF168 GOLGA4 NFATC3 TOMM7 KLRG1 EEF1A1 UBC SELENOK CCND3 PHF3 CRIP1 TXNIP USP34 PER1 ARAP2 UBE3A DNAJB1 DSC3 CHD3 PPP4R3B KDM3A LMNA ADD3 SCAF11 TAGAP IVNS1ABP TC2N NKRF S100A11 BMAL1 MAP1LC3B GPBP1 IL10RA SACS AMD1 IFI27 FNBP4 PARVG MGAT1 LNPEP H4C3 SH3KBP1 IGFBP5 RNF10 ARL5B SCML4 TUBB4B SPTBN1 CKS2 RASA3 CD27 PNRC1 JUP UAP1 CEMIP2 RGCC DOK2 H2AX LITAF BRD2 APOD DUSP2 CACYBP HECA CYP51A1 CDK12 NEDD9 CELF2 HMGB2 CDC42EP3 KLF2 TIAL1 MGAT4A ITGB2 MDFIC PDLIM2 CRTAM SERTAD1 RASSF5 RBM25 SLAMF7 OFD1 KPNA2 STARD7 DUSP5 SESN2 IER2 XIAP HSP90AB1 LUC7L3 SLC20A1 BCL11B FOS ZC3HAV1 NUP50 FAM76B UBN1 PHF1 ARL6IP1 ERO1B SH2D1A ITSN2 CDKN1B RASGEF1B HSP90AA1 B3GNT2 SLC38A2 SBDS ENC1 SERPINB4 FOSL2 DNAJB9 CREM ACAP1 TGIF1 CSRNP1 EOMES REL VPS13C TNF XBP1 IFITM2 PRKCQ SNRK PRRC2C PNN C6orf89 ZFP36L2 SLC38A1 FNBP1 PAM FTH1 BAG3 ODC1 TUT4 RBL2 USP8 SRSF7 RILPL2 VPS37B GABARAPL1 LY75 PITHD1 ZFP36L1 CYTH1 HSPA8 ANKRD12 EIF1 SKAP1 TLN1 PLEK MYLIP PPP3CC IFNG TUBB2A DCK KIF2A PPP1CC AHSA1 CXCR4 NR4A1 ZNF331 CCL4 INSIG1 STK38 CHD1 CASP3 IFRD1 FUS PCM1 RNF139 VIM UTRN KIAA1191 TIPARP ROCK1 SBSN PHF14 JMJD6 PIK3R1 ZBTB38 ATP1B1 GZMB RAF1 BTN2A1 NCOR1 SYNE1 CD48 SF1 NFKBID TENT5C HERPUD1 HLA-C DDX3X
